Gene lists read by software from the paper's tables and supplementary files (Rummagene). Names were converted to human gene symbols, whatever the organism studied; row order is not kept.

Genes (61): RHPN2, SRSF7, SNX14, PEBP1, STAT3, VIM, HSPA4, HNF1B, ARID3A, KAT2B, POGZ, YWHAE, LIN9, HNF1A, KDM6A, PCBD2, BCOR, HSPA4L, YWHAG, H2AC21, RANBP1, KDM2B, FOS, RNF14, SIRT1, EP300, NCOA1, CBX3, PCBD1, HMGB1, CALM3, IGFBP7, SAP130, LGALS2, VCP, BCL6, MYOG, ANXA2, CDX2, WNT10A, KMT2C, ATF7IP, HSPH1, YWHAB, ATXN1L, TLE5, KMT2D, CREBBP, HKDC1, RYR3, LDHA, WTIP, ZMYM4, TCF7L2, SNRPA1, YWHAZ, ACTB, PAXIP1, SSBP1, NCOA3, CIC
Column: mmc1.docx-6-Interactor
Caption: Multimedia component 1

Paper: PMC10311033
